Gene lists read by software from the paper's tables and supplementary files (Rummagene). Names were converted to human gene symbols, whatever the organism studied; row order is not kept.

Genes (1521): AACS AATF ABCA13 ABCB11 ABCC10 ABCC4 ABCF2 ABHD11 ABHD17B ABHD4 ABLIM1 ACBD6 ACLY ACOT1 ACOT8 ACOT9 ACOX1 ACSL4 ACSL6 ACSM2B ACTG2 ACTL6A ADAM15 ADAMTSL4 ADGRA3 ADGRG2 AFP AGAP3 AGO2 AGPAT5 AIFM2 AK6 AKR1B10 AKR1B15 AKR1C2 AKR1C3 AKR1C4 ALDH18A1 ALDOA ALG1 ALKBH2 ALKBH4 ALMS1 ALYREF AMY1C ANAPC7 ANKRD27 ANKRD29 ANLN ANO10 ANXA2 AP1S1 AP3M2 APH1A APOBEC3B APOBEC4 APOLD1 ARF4 ARFGEF2 ARG2 ARHGAP39 ARHGEF28 ARHGEF37 ARHGEF39 ARID3A ARID4B ARRDC3 ASAP2 ASAP3 ASB6 ASF1B ASNS ASPH ASPM ASRGL1 ATAD2 ATAD3B ATF2 ATG4B ATP2C1 ATP5F1C ATP5MC2 ATP6AP1 ATP6V1C1 ATP8B1 ATP9A AURKA AURKB AVL9 B2M B3GALNT2 B3GNT5 B4GALT7 BAAT BAD BAG2 BAIAP2L1 BAIAP2L2 BARD1 BBIP1 BBOF1 BCAT1 BCAT2 BCL9 BCLAF3 BEX1 BEX2 BIRC5 BLM BOLA1 BOLA2 BOP1 BORA BPGM BRCA1 BRI3BP BRMS1 BRPF3 BRSK1 BTG3 BUB1 BUB1B C14orf93 C17orf58 C1QL3 C1orf198 C1orf35 C3 C4BPB C4orf46 C5orf22 C5orf34 C5orf46 C6orf62 C6orf89 C8orf33 C8orf76 C9orf152 CA12 CA4 CABYR CACYBP CALB2 CALM2 CAMSAP2 CANT1 CAP2 CAPG CAPN11 CAPN12 CAPRIN1 CASD1 CASK CASP2 CASTOR2 CBX1 CBX4 CBX8 CBY1 CC2D1B CCDC121 CCDC137 CCDC138 CCDC170 CCDC34 CCDC91 CCDC93 CCL20 CCNA2 CCNB1 CCNB2 CCNC CCNE1 CCNE2 CCNF CCSAP CCT3 CCT6A CCZ1B CD109 CD24 CD274 CD2AP CD34 CD37 CDC20 CDC25B CDC25C CDC42SE2 CDC45 CDC6 CDC7 CDCA2 CDCA3 CDCA4 CDCA5 CDCA7 CDCA7L CDCA8 CDIN1 CDK1 CDK5 CDK5R1 CDKAL1 CDKN2A CDKN2B CDKN2C CDKN3 CDT1 CDV3 CEACAM1 CEBPA CELSR3 CENPA CENPB CENPE CENPF CENPH CENPI CENPK CENPL CENPM CENPN CENPP CENPU CENPW CEP131 CEP41 CEP55 CEP68 CEP78 CEP85 CFAP276 CFAP47 CFHR1 CFHR2 CH25H CHAC2 CHAF1A CHAF1B CHD4 CHEK1 CHLSN CHMP5 CHMP6 CHRM3 CHURC1 CIART CKAP2 CKAP2L CKAP4 CKAP5 CKS1B CKS2 CLASP2 CLC CLCC1 CLCN7 CLDN15 CLGN CLN3 CMSS1 CNIH4 CNKSR2 CNNM2 CNOT11 CNOT9 CNTNAP4 COA6 COCH COG2 COG5 COL15A1 COL1A2 COL4A1 COL4A2 COMMD2 COMMD5 COMMD8 CORO2A COX11 COX7B COX7B2 COXFA4 COXFA4L2 COXFA4L3 CPAP CPB2 CPD CPE CPLX1 CPSF4 CPSF6 CREM CRTAP CRYBG2 CSE1L CSNK1G1 CSNK1G3 CSNK2A1 CSRP2 CTHRC1 CTNND2 CTPS2 CTSA CXCL5 CYP2R1 CYP7A1 DARS2 DBF4 DBN1 DBNDD1 DBR1 DCAF1 DCAF13 DCAF16 DCK DCLRE1B DDIAS DDX39A DDX3X DEAF1 DEF8 DENND1A DEPDC1 DEPDC1B DESI2 DHCR7 DIAPH3 DIO1 DIO2 DIPK1B DLC1 DLD DLG5 DLGAP5 DNAJA4 DNAJB11 DNAJB6 DNAJC10 DNAJC13 DNAJC9 DNAL1 DNHD1 DNMT1 DNMT3A DONSON DPH3 DPP3 DRC8 DROSHA DSC2 DSCC1 DSN1 DSTYK DTD2 DTL DTNA DTX3L DTYMK DUSP12 DUT E2F2 E2F3 E2F7 E2F8 EBF1 ECD ECI2 ECT2 EEF1A2 EFNA4 EFTUD2 EHF EHMT2 EID3 EIF1B EIF2D EIF3B EIF3CL EIF4E EIF4G2 EIF5A2 ELK4 ELOVL7 EME1 ENAH ENOX2 ENPP2 ENTREP3 EPB41 EPHB2 EPPK1 EPS8L3 ERCC1 ERCC8 ERICH5 ERMP1 ERO1B ESCO2 ESM1 EXO1 EXOG EXOSC7 EZH2 F13B F8 F8A3 FABP4 FABP5 FADS1 FAIM FAM135A FAM162B FAM177A1 FAM20C FAM216A FAM220A FAM222A FAM241B FAM3B FAM50A FAM86B1 FAM91A1 FANCD2 FANCE FANCG FANCI FASTKD3 FASTKD4 FAT1 FBXL18 FBXL5 FBXO32 FBXO45 FBXW2 FCGR2A FDPS FEN1 FERMT1 FGD1 FGF13 FGF21 FGFR4 FICD FIGNL1 FIGNL2 FIRRM FITM2 FKBP11 FKBP2 FLAD1 FLNC FLVCR1 FNBP1L FOCAD FOXD2 FOXH1 FOXK1 FOXM1 FOXP1 FOXQ1 FOXRED2 FRMD8 FZD6 G2E3 G3BP1 G6PD GABBR2 GALK2 GALNT2 GALNT8 GAR1 GAS2L3 GASK1A GATD1 GBA1 GBE1 GBP2 GCNT3 GDA GDAP1 GEMIN2 GEMIN5 GGPS1 GINS1 GINS2 GINS3 GINS4 GK5 GLA GLB1L GLDN GLMP GLUD2 GLUL GMNN GMPS GNA12 GNAL GNAQ GNB1L GNB5 GNG10 GNG4 GNL3L GNPAT GOLPH3 GOLPH3L GORAB GPAA1 GPANK1 GPATCH1 GPATCH4 GPC3 GPR137 GPR158 GPR160 GPSM1 GPSM2 GRAMD1A GRPR GSDMD GSTA4 GSTO2 GTF2A1 GTF2I GTF2IRD1 GTF2IRD2 GTPBP2 GTSE1 GULP1 H2AC11 H2AC12 H2AC17 H2AC19 H2AC8 H2AX H2AZ1 H2BC11 H2BC12 H2BC21 H3C11 H3C7 H4C11 H4C12 H4C14 H4C15 H4C3 H4C8 HACD2 HADHB HAUS3 HAUS6 HDAC11 HDAC4 HDAC8 HEATR1 HEATR6 HEBP2 HELLS HES6 HEXA HEY1 HGS HHAT HIC2 HILPDA HIPK2 HJURP HJV HKDC1 HLTF HMGA1 HMGB2 HMGN4 HMMR HNF4A HNRNPA1 HNRNPA2B1 HNRNPU HOXA10 HOXA13 HPS1 HPS4 HRAS HRCT1 HROB HS2ST1 HS6ST2 HSD17B1 HSP90AB1 HSPB1 HYOU1 IBA57 IDE IFITM2 IFNE IFT54 IFT56 IFT80 IFT81 IGF2BP2 IGF2BP3 IGFBP7 IGSF3 IKBIP IL17D IL6ST ILF2 ILF3 IMMP1L IMMT INAVA INCENP INPPL1 INSIG1 INTS1 INTS2 INTS7 INTS8 IPO9 IRAK1 IRX3 IRX5 ISY1 ITGA2 ITGA6 ITGB1BP1 ITGB3BP ITPKA JMJD4 JPT1 JRKL KCNE3 KCTD14 KCTD6 KDELR3 KHDC4 KIAA0232 KIF11 KIF14 KIF15 KIF16B KIF18A KIF20A KIF23 KIF2C KIF4A KIFC1 KITLG KLB KLF13 KLHL12 KLHL21 KLHL23 KLHL7 KNL1 KNOP1 KNSTRN KNTC1 KPNA2 KRT24 KRT75 KRTCAP2 LAGE3 LAMA3 LAMA4 LAMC1 LAPTM4B LARS1 LASP1 LBR LCN2 LEF1 LGALS4 LIN37 LIN9 LIX1L LLGL2 LMNA LMNB1 LMNB2 LONRF2 LPCAT1 LPL LRIG2 LRP11 LRR1 LRRC1 LRRC14 LRRC26 LRRC58 LSM2 LSM4 LTAP1 LYPD1 LYSMD2 LYSMD4 MAD2L1 MAD2L1BP MAEA MAFG MAGEA1 MAGEA12 MAGEA6 MAGEC1 MANEAL MANF MAP10 MAP2 MAP3K7 MAP3K9 MAP7D2 MAPK12 MAPK14 MAPK9 MAPT MASTL MAT2B MBLAC1 MCAM MCC MCM10 MCM2 MCM3 MCM4 MCM5 MCM6 MCM7 MCM8 MCRS1 MCUR1 MDGA2 MDK MEA1 MECOM MED24 MED27 MELK MELTF MESP1 METTL18 METTL6 MFSD1 MFSD6 MGAT4A MIB1 MICALL1 MICB MID2 MIS18A MKI67 MLEC MLLT11 MMADHC MME MMP11 MMP9 MND1 MNS1 MOB4 MON1A MORC2 MORF4L1 MOSPD1 MPHOSPH9 MPP7 MPV17 MPV17L2 MPZL1 MRAP2 MRAS MRGBP MRPL45 MRPL9 MRPS12 MRPS21 MRPS23 MRPS28 MRRF MRS2 MRTO4 MSH2 MSI2 MSMB MSTO1 MSX2 MTFMT MTFR2 MTHFD1L MTNAP1 MTX1 MUC13 MUCL1 MVD MYCN MYH4 MYO5C MZT1 NAA20 NAA40 NABP2 NACC2 NAMPT NARF NAT1 NCAPD2 NCAPG NCAPG2 NCBP2 NCKAP1 NCOA2 NCSTN NDC80 NDE1 NDRG1 NDRG3 NDST1 NDUFAB1 NEB NECAB3 NEDD4L NEK2 NEK4 NELFE NEMP1 NEU1 NEU3 NFE2L2 NFS1 NFYA NHSL3 NKAP NMB NMD3 NME1 NOMO3 NOTCH3 NPEPPS NPHS1 NPLOC4 NPR2 NQO1 NR2C2AP NRAS NRCAM NSD2 NSMCE2 NT5DC2 NTAQ1 NUAK1 NUDCD1 NUDCD3 NUDT1 NUDT21 NUF2 NUP133 NUP155 NUP205 NUP37 NUP43 NUP62 NUPR1 NUSAP1 NVL NXPH4 OGG1 OIP5 OLFML2A OLFML2B ONECUT2 OR13J1 ORC5 ORC6 OSBPL3 OTUB2 OTUD6B OXLD1 P2RY2 P3H4 P4HA2 PABPC3 PAFAH1B3 PAGE2B PALLD PALM PAPLN PAPSS1 PAQR4 PARP12 PARP2 PARPBP PARVB PATE3 PBDC1 PBK PCDH9 PCLAF PCNA PDCD2 PDE4DIP PDGFA PDLIM5 PDPK1 PDSS1 PDXK PDZK1IP1 PEA15 PEG10 PFDN4 PFDN5 PFDN6 PFKFB2 PFKFB4 PFN4 PGAP1 PGGT1B PGRMC1 PHF19 PHF20L1 PHOSPHO2 PHYHIPL PIAS3 PID1 PIERCE1 PIEZO2 PIGC PIK3R2 PIMREG PIP4K2B PIR PITX1 PJA1 PKDREJ PKM PKMYT1 PKN1 PLA2G2A PLAG1 PLCB1 PLCG1 PLD3 PLEKHH1 PLK4 PLOD3 PLP2 PLPP1 PLPPR1 PLS3 PLVAP PLXNC1 PM20D2 PNN POC1A PODXL POGK POLA1 POLA2 POLD1 POLE2 POLQ POLR1F POLR1H POLR3C POMP POP1 POT1 POU2AF3 PPIA PPIAL4A PPM1E PPM1G PPOX PPP1R9A PPP2R5A PPP4R3B PPP4R3C PPT1 PRC1 PRCC PRELID1 PRIM1 PRKAA2 PRKAB2 PRKCA PRKDC PRLR PRMT3 PRODH PRR11 PRR32 PRR7 PRTFDC1 PRUNE1 PRXL2B PSMA1 PSMA3 PSMB4 PSMC3IP PSMC4 PSMD10 PSMD4 PSPH PSRC1 PTCD1 PTGFRN PTGR1 PTH2R PTHLH PTP4A3 PTPN14 PTRH2 PTTG1 PUF60 PUSL1 PYCR3 PYGO2 QKI QSER1 QTGAL RAB11FIP4 RAB23 RAB3B RAB3IP RABIF RACGAP1 RAD51AP1 RAD51C RAD54L RADX RAE1 RAP1GDS1 RAP2A RASAL2 RASEF RASL12 RASSF1 RASSF3 RBBP5 RBIS RBM12B RBM15B RBM24 RBM3 RBM48 RBP7 RBX1 RCC1L RCN2 RDM1 RDX RECQL RECQL4 REG3A REPIN1 RFC1 RFC2 RFC3 RFC4 RFC5 RFESD RFWD3 RFX5 RFXANK RGS5 RHEB RHNO1 RHOT1 RIMBP3 RIOK1 RIT1 RMI1 RMI2 RNASEH2A RNF115 RNF128 RNF157 RNF187 RNF38 RNFT2 RNPS1 RO60 ROBO1 RPL15 RPL21 RPL23 RPL26 RPL29 RPL36A RPL37A RPL39L RPL6 RPL8 RPLP0 RPRML RPS15 RPS3A RPS6KA3 RPS6KC1 RRAGB RRAGC RRAGD RRM1 RRM2 RRP15 RRP1B RRP9 RRS1 RSRC1 RTL8B RTRAF RUMY1 RUMY4 RUSC1 RUVBL1 S100A10 SAC3D1 SACK1D SACK1H SAE1 SALL1 SAMD4B SAP30 SAPCD2 SASS6 SBNO1 SCAI SCAMP3 SCGN SCML2 SCNM1 SCO1 SCRIB SCUBE1 SCYL2 SDCBP SDF2L1 SEC11C SEC61A1 SEC61B SEH1L SEMA5A SEMA7A SEPHS1 SERF1A SERF1B SERPINI1 SESTD1 SETD4 SETDB1 SF1 SF3A2 SF3A3 SF3B1 SF3B4 SFN SFR1 SFT2D3 SGCE SGO1 SGO2 SGPP1 SH3BP5L SH3D19 SH3GL2 SIRT7 SIX5 SKA1 SKA3 SKOR2 SKP2 SLC12A9 SLC17A5 SLC1A4 SLC20A1 SLC22A23 SLC22A5 SLC25A39 SLC25A40 SLC25A43 SLC26A2 SLC26A6 SLC2A5 SLC30A10 SLC35F6 SLC38A6 SLC39A1 SLC39A10 SLC3A2 SLC44A3 SLC44A5 SLC50A1 SLC51B SLC52A2 SLC5A11 SLC66A3 SLC6A14 SLC6A8 SLC7A11 SLC9D1 SMAD5 SMAD9 SMARCA4 SMARCD1 SMC2 SMC4 SMG5 SMG7 SMIM29 SMYD2 SMYD3 SNAI2 SNRPB SNRPD1 SNRPE SNX12 SNX27 SNX5 SORT1 SOS1 SOWAHA SOX13 SOX9 SP5 SPACA9 SPAG4 SPAG5 SPARC SPATS2 SPC24 SPC25 SPDL1 SPIDR SPIN2B SPIN4 SPINK1 SPNS1 SPOCK1 SPON2 SPP1 SPRING1 SPRY3 SPSB2 SPX SQLE SRFBP1 SRM SRPK2 SRXN1 SSR2 SSUH2 SSX1 STAU2 STC1 STC2 STIL STIP1 STK39 STMN1 STMND1 STRAP STT3B STXBP6 SUCO SULT1A3 SULT1C2 SUPT3H SUV39H1 SWAP70 SYNGR1 SYNJ2 SYTL5 TACC2 TACC3 TAF1A TAF6 TAF9B TAGLN2 TARBP1 TATDN1 TATDN3 TBC1D16 TBC1D31 TBC1D8B TBCE TCEA1 TCEAL4 TCF19 TCP1 TDRKH TEAD1 TEAD4 TEDC2 TFRC TGFBR2 TGM3 TGS1 THBS4 THEM6 THOC3 THOC5 THUMPD3 THY1 TIGD1 TIGD5 TIGD7 TIMELESS TIMP2 TIPIN TIPRL TK1 TKT TLCD1 TLE3 TLR6 TM9SF2 TMCC1 TMED7 TMEM106C TMEM132B TMEM14B TMEM150B TMEM165 TMEM168 TMEM171 TMEM209 TMEM237 TMEM267 TMEM38B TMEM45B TMEM59L TMEM64 TMEM65 TMEM69 TMEM79 TMEM9 TMEM98 TMF1 TMPO TNFRSF19 TNFSF10 TNFSF4 TOE1 TOMM40 TOMM40L TONSL TOP1MT TOP2A TOP6BL TOPBP1 TOR3A TP53BP2 TP53I3 TP63 TPM2 TPR TPX2 TRAF2 TRAF5 TRIM16 TRIM24 TRIM32 TRIM37 TRIM50 TRIM55 TRIM61 TRIM7 TRIM71 TRIOBP TRIP13 TROAP TSC22D3 TSEN15 TSEN54 TSNAX TSPYL1 TTC13 TTC9 TTC9C TTF2 TTK TTL TTYH2 TUBA1B TUBA1C TUBA3D TUBG1 TUFT1 TUG1 TULP3 TULP4 TXNDC17 TXNDC5 TXNRD1 TYMS TYSND1 U2AF2 UBA2 UBAP2 UBAP2L UBD UBE2C UBE2E1 UBE2H UBE2Q1 UBE2Q2 UBE2T UBE2V1 UBL4A UBL7 UBQLN4 UBR5 UCK2 UEVLD UFD1 UFSP1 UGT1A3 UGT1A4 UGT1A6 UGT2A1 UGT2B15 UHRF1 UMAD1 UNC119B UPK3A UQCC6 UQCRC2 UQCRHL USP1 USP14 USP21 UTS2B VAMP4 VASH2 VCAM1 VCX3B VEGFD VGLL4 VHL VIL1 VIM VIRMA VLDLR VOPP1 VPS45 VPS72 VRK1 VSIG10 VSIG10L VSIR VWF WASF1 WASHC2C WDR1 WDR35 WDR4 WDR45B WEE1 WFS1 WNK4 WRNIP1 WSB2 WWTR1 XK XPOT XPR1 XRCC5 YBX1 YDJC YWHAZ YY1AP1 ZBED8 ZBTB41 ZC3H3 ZFP62 ZFPM2 ZHX1 ZIC2 ZKSCAN3 ZKSCAN5 ZMYM1 ZMYND19 ZNF16 ZNF165 ZNF174 ZNF182 ZNF184 ZNF250 ZNF260 ZNF280C ZNF302 ZNF318 ZNF322 ZNF341 ZNF404 ZNF426 ZNF431 ZNF436 ZNF473 ZNF490 ZNF544 ZNF551 ZNF565 ZNF567 ZNF57 ZNF605 ZNF623 ZNF648 ZNF672 ZNF692 ZNF704 ZNF761 ZNF792 ZSCAN2 ZSCAN25 ZSWIM1 ZSWIM5 ZWILCH ZWINT ZXDB
Column: pone.0202763.s003.xlsx-Sheet1-Unnamed_0; pone.0202763.s001.xlsx-ExpData-ID
Caption: in the Green module were regarded as hub genes, including PUF60, BOP1, and SCRIB (**S3 Table**)  Gene significance and module membership based on WGCNA.Based on gene significance and module membership, the top 50 core genes in the Green module were regarded as hub genes.(XLSX)  Click here for additional data file

Paper: PMC6107203
